Paper: PMC11120994
Gene lists read by software from the paper's tables and supplementary files (Rummagene). Names were converted to human gene symbols, whatever the organism studied; row order is not kept.

Column: ijms-25-05361.nxml-Table_3-Target
Genes (8): MSLN, CD70, EGFR, ROR1, MUC1, HLA-G, GPC3, TACSTD2
